Paper: PMC9203933 (part 5 of 5)
Source: Rummagene, which extracts columns of genes from supplementary tables. Genes are given as human symbols even where the study used another organism, and not in the table's order.

Column: NIHMS1794783-supplement-Supplementary_Data_6.xlsx-Fibroblast_caQTLs-Unnamed_37
Genes (321): ABCA1, ABL1, ACTL8, ACTN1, ADAM12, ADAMTS2, ADAMTSL4, ADI1, ADRA1A, ADTRP, AKAP13, AKAP19, AKR1C3, ALLC, ANAPC1, ANGPT1, ANTXR1, APOL6, APPL2, ARFGAP2, ARGLU1, ARHGAP15, ARHGEF12, ARRDC3, ATP8A1, ATP8B4, BANF2, BAZ2B, BEGAIN, BIN1, BMAL1, BRSK2, C10orf90, C11orf91, C1orf198, C4orf51, C7orf33, CACNG5, CASP6, CCBE1, CCDC180, CCDC8, CCDC80, CCL24, CCN6, CCND3, CCNK, CCR1, CD248, CD300H, CD34, CD55, CD9, CDC7, CDH17, CDK14, CDK5RAP2, CEP85, CFAP251, CIZ1, CNTN5, COL24A1, COL6A2, COL8A1, COLQ, CPQ, CPT1A, CREG1, CRK, CRYAB, CSNK2A3, CTH, CTTNBP2, CUBN, CXCL12, CYB5D2, CYP4X1, CYP7B1, CYREN, DAB2IP, DAOA, DCAKD, DCBLD1, DCP2, DDC, DFFB, DNAH11, DNAH7, DPH3, DTX4, EBF2, EDN2, EGR2, EIF1AD, EIF2AK4, ENDOU, EPDR1, EPHX3, ERICH1, ESPNL, EVC2, FAM193B, FAM234B, FAM53B, FAM90A26, FAT1, FBP2, FBXO27, FBXO7, FGF20, FHIP2A, FLT1, FMNL2, FXYD5, FZD1, GAL3ST2, GAS7, GHITM, GOLGA8A, GPAT3, GPC6, GSDMD, GSDME, HABP2, HAS2, HDDC2, HHIPL2, HLA-B, HLA-DQA1, HLA-E, HMGB1, HRH1, ID2, ID4, IKBKE, IL15RA, IL34, INPP5A, JMJD1C, KANK1, KAZN, KCNU1, KCTD12, KIF16B, KIF25, KRT24, LAPTM5, LDHC, LGALS7B, LHFPL6, LHX2, LMNTD1, LPIN1, MAPK9, MASTL, MATN2, MBL2, MCF2L2, ME2, ME3, METTL2B, MGST2, MN1, MPPED2, MRPS18A, MSX2, MT1A, MTFR1, MX1, MYLK4, MYOZ2, NAAA, NAV2, NDUFAF8, NHERF2, NHLRC3, NIBAN1, NID2, NMNAT2, NMNAT3, NOPCHAP1, NPAS3, NPS, NPVF, NR1H3, NRAP, NRP1, NRXN2, NTM, NUDT16L1, NUDT19, OGFRL1, OLFML2B, OPRM1, OR1D5, OR8D1, OSGIN1, OVCH1, OXNAD1, PALLD, PAPSS2, PCYOX1L, PDGFRL, PHLDB2, PI16, PIK3CD, PIWIL2, PKNOX2, PLCB4, PLEKHO2, PLOD1, PLXNA1, PNMA8A, PNMT, PRKCE, PRSS57, PRXL2B, PSMB9, PSMC3, PSMD3, PTH2R, PTPA, PTPN14, PUS1, R3HDM2, RAB31, RARRES1, RASSF2, RASSF5, RBFOX3, REEP5, RND2, RNF180, ROPN1B, RYBP, RYR1, S100A14, SALL3, SAMD4A, SCARB2, SCN4A, SDR39U1, SEPTIN9, SERPINB8, SHISAL1, SIPA1L3, SLC16A14, SLC19A1, SLC1A5, SLC25A24, SLC2A8, SLC7A7, SLC9A8, SMAP1, SMCO1, SMG6, SMIM3, SMOC2, SMOX, SORBS2, SPECC1, SPON1, SPRED2, SPTBN1, SPTSSA, SQOR, SSPN, ST3GAL1, ST6GAL1, STAB2, STH, TAF1C, TBC1D1, TC2N, TDRD5, TEKT5, TEX2, TEX44, TGFBI, THBS2, THSD4, TIMP3, TM4SF1, TMEM242, TMEM94, TMOD1, TMPRSS4, TNFRSF19, TOGARAM2, TOX2, TRABD2B, TRAK1, TRIM43, TRPV3, TSHR, TSKU, TSPAN18, TTC7B, TTLL12, TXK, TXNRD1, UBE2Q2, UGDH, UGT2B4, UMPS, UNC93B1, UPP1, VSX1, WBP1L, WDR31, WNT5B, ZBTB5, ZC3H7A, ZCCHC3, ZHX2, ZMAT4, ZNF32, ZNF506, ZNF704, ZNF730, ZNF750

Column: NIHMS1794783-supplement-Supplementary_Data_6.xlsx-Fibroblast_caQTLs-Unnamed_38
Genes (322): ABCA1, ABL1, ACTL8, ACTN1, ADAM12, ADAMTS2, ADAMTSL4, ADI1, ADRA1A, ADTRP, AKAP13, AKAP19, AKR1C3, ALLC, ANAPC1, ANGPT1, ANTXR1, APOL6, APPL2, ARFGAP2, ARGLU1, ARHGAP15, ARHGEF12, ARRDC3, ATP8A1, ATP8B4, BANF2, BAZ2B, BEGAIN, BIN1, BMAL1, BRSK2, C10orf90, C11orf91, C1orf198, C4orf51, C7orf33, CACNG5, CASP6, CCBE1, CCDC180, CCDC8, CCDC80, CCL24, CCN6, CCND3, CCNK, CCR1, CD248, CD300H, CD34, CD55, CD9, CDC7, CDH17, CDK14, CDK5RAP2, CEP85, CFAP251, CIZ1, CNTN5, COL24A1, COL6A2, COL8A1, COLQ, CPQ, CPT1A, CREG1, CRK, CRYAB, CSNK2A3, CTH, CTTNBP2, CUBN, CXCL12, CYB5D2, CYP4X1, CYP7B1, CYREN, DAB2IP, DAOA, DCAKD, DCBLD1, DCP2, DDC, DFFB, DNAH11, DNAH7, DPH3, DTX4, EBF2, EDN2, EGR2, EIF1AD, EIF2AK4, ENDOU, EPDR1, EPHX3, ERICH1, ESPNL, EVC2, FAM193B, FAM234B, FAM53B, FAM90A26, FAT1, FBP2, FBXO27, FBXO7, FGF20, FHIP2A, FLT1, FMNL2, FXYD5, FZD1, GAL3ST2, GAS7, GHITM, GOLGA8A, GPAT3, GPC6, GSDMD, GSDME, HABP2, HAS2, HDDC2, HHIPL2, HLA-B, HLA-DQA1, HLA-E, HMGB1, HRH1, ID2, ID4, IKBKE, IL15RA, IL34, INPP5A, JMJD1C, KANK1, KAZN, KCNU1, KCTD12, KIF16B, KIF25, KRT24, LAPTM5, LDHC, LGALS7B, LHFPL6, LHX2, LMNTD1, LPIN1, MAPK9, MASTL, MATN2, MBL2, MCF2L2, ME2, ME3, METTL2B, MGST2, MN1, MPPED2, MRPS18A, MSX2, MT1A, MTFR1, MX1, MYLK4, MYOZ2, NAAA, NAV2, NDUFAF8, NHERF2, NHLRC3, NIBAN1, NID2, NMNAT2, NMNAT3, NOPCHAP1, NPAS3, NPS, NPVF, NR1H3, NRAP, NRP1, NRXN2, NTM, NUDT16L1, NUDT19, OGFRL1, OLFML2B, OPRM1, OR1D5, OR8D1, OSGIN1, OVCH1, OXNAD1, PALLD, PALM2AKAP2, PAPSS2, PCYOX1L, PDGFRL, PHLDB2, PI16, PIK3CD, PIWIL2, PKNOX2, PLCB4, PLEKHO2, PLOD1, PLXNA1, PNMA8A, PNMT, PRKCE, PRSS57, PRXL2B, PSMB9, PSMC3, PSMD3, PTH2R, PTPA, PTPN14, PUS1, R3HDM2, RAB31, RARRES1, RASSF2, RASSF5, RBFOX3, REEP5, RND2, RNF180, ROPN1B, RYBP, RYR1, S100A14, S1PR3, SALL3, SAMD4A, SCARB2, SCN4A, SDR39U1, SERPINB8, SHISAL1, SIPA1L3, SLC16A14, SLC19A1, SLC1A5, SLC25A24, SLC2A8, SLC7A7, SLC9A8, SMAP1, SMCO1, SMG6, SMIM3, SMOC2, SMOX, SORBS2, SPECC1, SPON1, SPRED2, SPTBN1, SPTSSA, SQOR, SSPN, ST3GAL1, ST6GAL1, STAB2, STH, TAF1C, TBC1D1, TC2N, TDRD5, TEKT5, TEX2, TEX44, TGFBI, THBS2, THSD4, TIMP3, TM4SF1, TMEM242, TMEM94, TMOD1, TMPRSS4, TNFRSF19, TOGARAM2, TOX2, TRABD2B, TRAK1, TRIM43, TRPV3, TSHR, TSKU, TSPAN18, TTC7B, TTLL12, TXK, TXNRD1, UBE2Q2, UGDH, UGT2B4, UMPS, UNC93B1, UPP1, VSX1, WBP1L, WDR31, WNT5B, ZBTB5, ZC3H7A, ZCCHC3, ZHX2, ZMAT4, ZNF32, ZNF506, ZNF704, ZNF730, ZNF750

Column: NIHMS1794783-supplement-Supplementary_Data_6.xlsx-Endothelial_caQTLs-Unnamed_37; NIHMS1794783-supplement-Supplementary_Data_6.xlsx-Endothelial_caQTLs-Unnamed_38
Genes (35): BRAT1, CCND3, CD248, CDK5R1, DNAH7, ERICH1, GNA12, GNG12, GRK5, HHIPL2, HLA-DPA1, HLA-DQB1, HLA-DRB1, IL15, LHX2, MYO15B, NAAA, NCAPG2, NEK9, NUDT5, PGM2, PLEKHO2, PTPA, ROPN1B, RYBP, S100A14, SIRT1, SLC4A7, SMARCA5, SMCO1, SMPD3, SNAP29, TLE2, TMEM242, ZNF736

Column: NIHMS1794783-supplement-Supplementary_Data_8.xlsx-Supplementary_Data_8-3-Unnamed_17
Caption: identified 127 high- or moderate-confidence CAD variants with predicted functional effects on chromatin accessibility (**Supplementary Data 8**)  Supplementary Data 8. Machine learning prediction and annotation results of functional CAD variants for individual coronary artery cell types
Genes (34): ADAMTS7, ALDH2, ARHGAP42, ATP2B1, BCAS3, BLTP3A, CCDC97, CELSR2, CFDP1, CHRNB4, DDAH2, FGD5, HNRNPUL1, ICA1L, IGF2BP1, IL6R, INPP5B, LIPA, NME7, PDS5B, PHACTR1, PLCG2, PLPP3, PRDM16, PRKCE, RPL6, SF3A3, SMAD3, SMG6, TDRKH, UBE2Z, VAMP5, VAMP8, ZFPM2
